Source: Rummagene, which extracts columns of genes from supplementary tables. Genes are given as human symbols even where the study used another organism, and not in the table's order.

Genes (8): OTUB1 USP15 USP19 USP30 USP33 USP8 USP9X YOD1
Column: 10020_2025_Article_1389.nxml-Table_1-Classification

Paper: PMC12593799
